Source: Rummagene, which extracts columns of genes from supplementary tables. Genes are given as human symbols even where the study used another organism, and not in the table's order.

Genes (28): MYB, ID2, ID3, PDCD1, SELL, TIGIT, PRR5L, FAS, ENTPD1, CCR4, EOMES, TCF7, FOXO1, LEF1, KLF2, BACH2, GZMK, KLRG1, GPR15, BCL6, CXCR5, XCL1, CD58, CCL5, KLRK1, TOX, HAVCR2, TIMD4
Column: pbio.3003179.s002.pdf-1-Unnamed_0

Genes (69): ZNF800, SLC33A1, ACLY, UCK1, ZNF600, AP1B1, CTDSP2, CHFR, NEK1, INTS7, ZNF677, LIMA1, AAR2, SLC48A1, CCNT2, NDRG3, IPPK, APLF, TTC38, SLC10A3, LGALS9, SC5D, RCN1, WDR44, ZNF354B, CDCA7, GFPT1, AGPAT2, EPHX2, KRT1, TMEM214, H2AC18, LCMT2, PLEKHM2, CREBZF, PDP1, RRM2, CHUK, ARMC1, SLAMF7, GPA33, CENPQ, EIF2AK1, PIGX, OPA1, PHF8, HLA-DRA, TOX, EDC3, MRPL44, H2AC19, GZMM, CREBL2, PSEN1, ZNF37A, MAP3K8, RAF1, SH2D3A, RPS6KA5, WDR3, HAPLN3, XRCC1, GNPDA2, USP38, ENTPD1, SRSF9, LMNA, ANKHD1-EIF4EBP3, IL18R1
Column: pbio.3003179.s003.xlsx-FigureH_panel_A-Unnamed_0

Genes (70): CREBL2, NTAQ1, RETREG1, GRN, NBEAL1, DENND1B, RAD51D, ZBTB16, TMEM234, NEDD4, DCLRE1B, CCNG2, HYCC2, ATG2A, TTN, NAPEPLD, GNLY, ZW10, KDM5C, CTLA4, POFUT3, POLH, PNPLA4, RBM6, GK, ZNF586, SUGP2, FURIN, G6PC3, TAMM41, DUS4L-BCAP29, PRF1, KRT1, ABCC5, ZNF304, ZNF280B, IL4I1, SLC37A1, CLPTM1, CXCR6, C1orf74, FUBP3, DPY19L4, DBT, CEP120, DDAH2, PPP5C, ZSCAN32, CDR2, NCAPH, PRR14L, KIAA0513, RBM38, DNAJC11, OPN3, NEK6, ANKRD26, SANBR, PEAK1, MAP2K1, SH3BP2, RHOC, PIGB, RYBP, RECK, NRIP1, UGCG, KLF9, TMEM177, FERRY3
Column: pbio.3003179.s003.xlsx-FigureH_panel_B-Unnamed_0

Genes (25): XCL1, FOXO1, FAS, TOX, CCL5, TIMD4, BCL6, GZMK, TCF7, CCR4, ENTPD1, TIGIT, SELL, ID2, EOMES, ID3, KLRK1, CD58, PDCD1, LEF1, KLF2, TBX21, CXCR5, MYB, GPR15
Column: pbio.3003179.s003.xlsx-FigureI_panels_A-B-Gene; pbio.3003179.s003.xlsx-qPCR-Gene

Paper: PMC12251145
